Source: Rummagene, which extracts columns of genes from supplementary tables. Genes are given as human symbols even where the study used another organism, and not in the table's order.

Genes (5): ANO3 HCN1 TRPA1 TRPM8 TRPV4
Column: ijms-23-07190.nxml--Variant
Caption: in one of the fifteen ICG, but none had more than one ICG variant (**Table 3**)  Potentially pathogenic variants of ion channel genes identified in patients with painless-diabetic neuropathy (n = 304)ANO1KCNK18c.361dupKCNQ3TRPA1c.1980C>ATRPM8TRPV1c.1781C>Tc.1790C>TTRPV4c.958C>Tc.1039G>T

Paper: PMC9266298
